Paper: PMC6095973
Source: Rummagene, which extracts columns of genes from supplementary tables. Genes are given as human symbols even where the study used another organism, and not in the table's order.

Column: fnana-12-00061.nxml--cDNA_MARKER
Caption: Table **2**  cDNA markersC1C2C3C4C5C6C7C8C9
Genes (7): C2 C3 C4A C5 C6 C7 C9
